Paper: PMC8798411
Source: Rummagene, which extracts columns of genes from supplementary tables. Genes are given as human symbols even where the study used another organism, and not in the table's order.

Column: tcr-09-07-4080.nxml--Name
Caption: ERCC3, HIF1A, and 237 more gene mutations occurred in the patient K05734 CTC sample (**Table 3**)  Cancer associated gene mutations in primary tumor (PT) and CTC of NPC patientsBRIP1DEEERCC1ERCC2ERCC3ERCC4ERCC5FANCAFANCD2FANCGMLH1MRE11AMSH2MSH6MUTYHNBNNSD1PALB2PARP1PMS1PMS2RAD50RECQL4
Genes (22): BRIP1 ERCC1 ERCC2 ERCC3 ERCC4 ERCC5 FANCA FANCD2 FANCG MLH1 MRE11 MSH2 MSH6 MUTYH NBN NSD1 PALB2 PARP1 PMS1 PMS2 RAD50 RECQL4
